Paper: PMC11212983
Gene lists read by software from the paper's tables and supplementary files (Rummagene). Names were converted to human gene symbols, whatever the organism studied; row order is not kept.

Column: media-7.xlsx-K_nano_alpha_end-Feature; media-7.xlsx-L_nano_beta_end-Feature; media-7.xlsx-M_nano_delta_end-Feature; media-7.xlsx-N_nano_gamma_end-Feature; media-7.xlsx-O_nano_exo-Feature
Genes (152): ALDH1A3, ITPR3, GSC, GCG, KMT2C, EIF5B, HPRT1, BHLHA15, ZFP42, HK2, MNX1, ZIC1, KIT, HNF1B, TBP, ATP2A3, G6PC2, GCGR, PCSK1, ALB, ITPR2, RYR2, GLP1R, CXCR4, PCSK1N, AHR, PTF1A, SLC2A2, IGF2R, NR4A1, MAFB, CPE, ITPR1, ARX, HNF1A, NPAS4, ABCC8, SOX17, KDR, SCG5, OTX1, CYP2E1, MIXL1, PROX1, HSPA5, NANOG, FOXD3, SOX2, GAPDH, FOXO1, FGF4, KMT2D, PCSK2, SOX4, HAND2, DDIT3, PDGFRA, FGF17, NEUROG3, LDB1, AMY2A, SLC2A1, PECAM1, GLIS3, POLR2A, ASH2L, HK1, PDX1, ATP2A2, HADH, MAFA, HNF4A, GATA6, LDHA, CCL22, IGF1, CDH1, DPPA4, UCP2, ISL1, FGF2, CDH2, CHGB, EOMES, HHEX, RBPJ, CYP3A4, AFP, RFX6, DPY30, CYP1A1, IGF2, CACNA1D, GIPR, FOXA2, FOXE1, ALDOB, SLC16A1, GCK, KMT2A, SLC30A8, KCNJ11, GATA4, PAX4, OTX2, IL1R1, INSR, KCNK1, HAND1, MED15, GATA2, UCN3, RBBP5, KMT2B, ARNT, FABP2, EIF2D, OSR1, MEOX1, WDR5, EPAS1, POU3F4, GAST, EIF2A, INSM1, IAPP, IGF1R, CHGA, NR5A2, HIF1A, B2M, CDX2, MYC, KCNK3, SOX9, NEUROD1, FOXA1, WT1, VEGFA, DKK4, PAM, INS, SIX3, ONECUT1, PPY, PAX6, SST, RBPJL, GUSB, GHRL, POU5F1, CPA1
